Paper: PMC4792575
Source: Rummagene, which extracts columns of genes from supplementary tables. Genes are given as human symbols even where the study used another organism, and not in the table's order.

Column: oncotarget-06-44551-s003.xlsx-Table_1-SYMBOL
Caption: recent molecular profile studies of laser capture microdissected stroma from HGSOC tumors [15, 16] (**Supplementary Table S3**)
Genes (41): ANTXR1, BGN, BICC1, CCDC80, CCN4, CEP126, COL12A1, COL1A1, COL1A2, COL4A1, COL5A1, COL6A3, COL8A1, CTHRC1, CTSK, DAB2, FBN1, FILIP1L, FRMD6, INHBA, LAMA4, LAMB1, MARCKS, MSRB3, MXRA5, NEXN, NUAK1, OLFML3, PDPN, PEG3, PMP22, PTGIS, RAB31, SNAI2, SPARC, SYTL2, TGFB1I1, THBS1, THBS2, TMEM200A, VCAN

Column: oncotarget-06-44551-s002.xlsx-ClassComparison-Gene_symbol
Caption: sets, corresponding to 2,300 genes, as significantly differentially expressed between tumor-associated and normal fibroblasts (**Supplementary Table S2**)
Genes (1721): A2M, AAR2, AASS, ABCA8, ABCB4, ABCC9, ABI3BP, ABRAXAS1, ACADSB, ACLY, ACSL3, ACSM1, ACTA2, ACTB, ACTG1, ACTN1, ACTR2, ACTR3, ACVR1, ACVR1B, ADAM9, ADAMTS2, ADAMTS5, ADAMTS9, ADAR, ADAT1, ADGRB3, ADGRL3, ADH4, ADNP, ADPRS, AEBP1, AFF1, AFG3L2, AGBL4, AHR, AIDA, AKAP11, AKAP12, AKAP13, AKR1A1, AKR1C1, ALDH18A1, ALDOA, ALMS1, ALPK1, AMZ2, ANAPC13, ANAPC5, ANK1, ANKFN1, ANKFY1, ANKH, ANKMY2, ANKRD22, ANKRD27, ANKRD36B, ANP32A, ANTXR1, ANXA1, ANXA11, ANXA2, ANXA4, ANXA5, AOPEP, AP1AR, AP3M2, AP5Z1, API5, APMAP, APP, AQP3, ARCN1, ARF4, ARFGAP2, ARHGAP1, ARHGAP10, ARHGAP18, ARHGAP6, ARHGEF1, ARHGEF26, ARHGEF7, ARID1B, ARID2, ARID4B, ARID5B, ARIH1, ARL1, ARL17A, ARL4C, ARL6IP5, ARMCX3, ARPC2, ARPC3, ARPC5, ARRB2, ASAP1, ASB4, ASS1, ATF7IP, ATL2, ATN1, ATOH8, ATP10D, ATP11A, ATP1B3, ATP2A2, ATP2C1, ATP5F1C, ATP5F1E, ATP5IF1, ATP5MF, ATP5MJ, ATP5MK, ATP5PB, ATP5PF, ATP6V0D1, ATP6V0D2, ATP6V0E1, ATP6V1A, ATP6V1D, ATP6V1G1, ATP6V1H, ATP8B1, ATRX, ATXN1, ATXN10, ATXN2, ATXN7L1, AURKAIP1, AUTS2, AZI2, AZIN1, B2M, B3GAT2, B3GNT2, B4GALT4, B4GALT5, BACE2, BACH2, BAG2, BASP1, BBX, BCAP29, BCAT1, BCL11A, BCL11B, BCL6, BCL7A, BCOR, BDH2, BGN, BHLHE41, BICC1, BICD1, BIRC6, BKGD, BLOC1S5, BLVRA, BMPR1B, BMPR2, BNC2, BPNT2, BRD1, BRD4, BRI3, BTBD3, BTBD8, BTBD9, BTN3A3, BUD31, BZW1, C11orf24, C11orf58, C16orf46, C18orf54, C1QBP, C1R, C1S, C2CD5, C3, C4A, C5orf15, C5orf22, C9orf85, CAB39L, CADM1, CADPS, CALM1, CALR, CAMK4, CAMKK1, CAMTA1, CAND1, CAP1, CAPN2, CAPN7, CAPRIN1, CAPS2, CAPZA1, CAPZA2, CAPZB, CARS1, CASK, CASZ1, CATSPER2, CBFB, CBR4, CCAR1, CCAR2, CCDC15, CCDC32, CCDC68, CCDC80, CCDC93, CCL28, CCN1, CCN2, CCNL2, CCNY, CCSER2, CCT8, CD36, CD47, CD55, CD63, CD99, CDC14A, CDC20B, CDC27, CDC42BPA, CDC42EP5, CDC42SE1, CDCA7L, CDH11, CDH19, CDIPT, CDK13, CDK17, CDK2AP1, CDKL1, CDKN1C, CDO1, CDRT4, CDV3, CEACAM5, CEBPD, CELF2, CELF5, CENPL, CEP126, CFAP20, CFAP36, CFHR1, CFI, CFL1, CFLAR, CGGBP1, CHCHD2, CHST11, CHST15, CHST4, CHSY1, CIITA, CKAP4, CKMT1A, CLASP1, CLDN1, CLEC11A, CLIC1, CLTC, CMAS, CMPK1, CMTM6, CMTM7, CMTM8, CNDP2, CNGA1, CNOT2, CNOT7, CNPY2, CNTN3, CNTNAP2, COL11A1, COL11A2, COL12A1, COL1A1, COL1A2, COL3A1, COL4A1, COL4A2, COL4A3, COL5A1, COL5A2, COL6A1, COL6A3, COL8A1, COLEC12, COPG2, COPS8, COX5A, COX5B, COX6A1, COX6B1, COX8A, CPSF2, CRADD, CREG1, CRYZL1, CSDE1, CSE1L, CSMD1, CSNK1A1, CSNK2A1, CSRNP2, CTBP2, CTHRC1, CTNNA1, CTNND1, CTSB, CTSK, CTSS, CTTN, CTTNBP2NL, CUL3, CUTA, CUX2, CXCR4, CYB5R3, CYBRD1, CYCS, CYFIP1, CYGB, CYP19A1, CYP1A2, CYP3A5, DAB2, DAD1, DAPP1, DARS1, DAZAP2, DBI, DBT, DCLRE1C, DCN, DCUN1D1, DCUN1D2, DCUN1D4, DDAH1, DDX1, DDX24, DDX3X, DDX47, DDX5, DDX50, DDX59, DEPDC4, DERA, DESI2, DEXI, DHFR, DHFR2, DHX15, DHX29, DHX57, DIAPH2, DICER1, DIP2A, DIP2C, DIPK2A, DIS3, DISC1, DKK3, DLD, DMC1, DMXL1, DNAH12, DNAI4, DNAJA1, DNAJC1, DNAJC10, DNAJC11, DNAJC24, DNAJC27, DNAJC4, DNAJC7, DNAJC8, DNAJC9, DND1, DOCK7, DOK5, DORIP1, DPF3, DPYSL3, DRAM2, DRD5, DSE, DSP, DSPP, DST, DSTN, DTWD1, DUSP16, DUSP6, DYM, DYNC1I2, DYNC1LI2, DYNC2LI1, DYNLL1, DYNLRB1, DYNLT1, E2F6, EBF1, EBNA1BP2, ECE2, ECPAS, EDEM3, EDF1, EEA1, EEF2KMT, EFEMP2, EFHC2, EFNA5, EGFL8, EHBP1, EHD4, EHF, EID3, EIF2AK1, EIF2S2, EIF3D, EIF3J, EIF4A1, EIF4B, EIF4E2, EIF4E3, EIF4G2, EIF4H, EIF5B, ELAVL1, ELMOD2, ELOC, ELOVL5, EMB, EMC7, EMCN, EML2, EMP1, ENAH, ENO1, ENSA, ENTPD4, EPAS1, EPB41, EPG5, EPHA5, EPM2A, EPRS1, EPS8, EPSTI1, ERP44, ESD, ETNK1, ETS2, ETV1, EWSR1, EXOC3L2, EXOC4, EXT1, F11R, FADS1, FADS2, FAM107B, FAM120A, FAM161B, FAM32A, FAM76A, FANCC, FARP1, FARP2, FASN, FAXDC2, FBN1, FBXL3, FBXO11, FBXW12, FCF1, FCHO2, FCHSD2, FCRL2, FCRL4, FCRL5, FDFT1, FEM1A, FERMT2, FEZ2, FGD4, FGF12, FGF2, FGF7, FGF9, FGFR1, FGG, FGL1, FIGN, FKBP11, FKBP15, FKBP1A, FKBP3, FKBP9, FLRT3, FMNL2, FMNL3, FMOD, FN1, FNBP1L, FNDC3B, FNTA, FOXP1, FRMD3, FRMD6, FSTL1, FTH1, FTL, FTO, FUT1, FUT8, FYCO1, FYN, GABARAP, GABARAPL2, GADD45B, GAK, GALNT1, GALNT2, GAPDH, GAREM1, GART, GAS6, GBF1, GBP1, GCC2, GDI2, GFOD1, GFPT1, GGCT, GGNBP2, GHR, GLG1, GLIPR1L1, GLIS2, GLMN, GLO1, GLS, GLT8D1, GLYATL1, GNAI1, GNAI3, GNAS, GNB1, GNG2, GNG5, GNPTAB, GNS, GOLGA3, GOLGA5, GOLGB1, GOLM2, GOPC, GORASP2, GOSR1, GPAM, GPATCH2, GPBP1, GPC6, GPD2, GPLD1, GPR39, GPX1, GPX2, GRAMD2B, GREB1, GRK3, GRSF1, GSKIP, GSPT1, GSTK1, GSTM4, GTF2H3, GTF2I, GTF3A, GTF3C1, GTSE1, GULP1, GUSB, H3-3A, H3-3B, HACD3, HASPIN, HAUS2, HDAC3, HDGF, HDLBP, HEBP2, HEPH, HERPUD1, HEXB, HEXIM1, HFE, HHLA2, HLA-A, HLA-B, HLA-C, HLA-DPA1, HLA-DRB1, HLA-E, HMBOX1, HMGB1, HMGN2, HNRNPA2B1, HNRNPD, HNRNPK, HNRNPM, HNRNPUL2, HP1BP3, HPRT1, HS6ST2, HSBP1, HSD17B10, HSP90AA1, HSP90B1, HSPA5, HSPA8, HSPG2, HTR2A, HTRA1, HTRA4, IARS1, ICE1, ICE2, IDE, IDH1, IER3, IER5, IFI16, IFITM2, IFITM3, IFT20, IGBP1, IGFBP7, IHO1, IL12RB2, IL17RC, IL1R1, IL1RAPL1, IL4R, ING1, INHA, INHBC, INIP, INPP4B, INPP5F, INSR, INTS4, IPO8, IQGAP1, IRAK1, IRF2BP2, IRF2BPL, ISG15, ISG20L2, ITCH, ITFG1, ITGB5, ITM2A, ITM2B, ITPR1, ITPR2, ITSN2, JAG1, JMJD1C, JTB, KARS1, KAT6A, KBTBD2, KBTBD3, KBTBD7, KCMF1, KCNH2, KCNH8, KCNJ14, KCNK6, KCTD12, KCTD13, KDELR2, KDELR3, KDM5B, KHDC1, KHDC4, KHDRBS1, KIAA0232, KIAA0930, KIAA1217, KIF14, KIF1B, KIF20B, KIF23, KIF27, KIF5B, KLC1, KLF6, KLF8, KLHL23, KLHL24, KLHL27, KLHL8, KLRC2, KMT2E, KMT5A, KMT5B, KPNA2, KPNA3, KPNB1, KRIT1, KRR1, KRT10, KRTCAP2, L2HGDH, LAMA4, LAMB1, LAMC1, LAMP2, LAPTM4B, LAPTM5, LARP1B, LARP4B, LARP7, LATS2, LAX1, LCOR, LCP1, LDB3, LDHA, LEAP2, LEF1, LEFTY2, LEPR, LGALS3BP, LGALS8, LGMN, LHFPL6, LHX9, LIMA1, LIMK2, LIMS1, LINGO2, LINS1, LOC389831, LPAR4, LPAR6, LPGAT1, LPIN1, LPP, LPXN, LRATD1, LRATD2, LRMDA, LRP10, LRPPRC, LRRC37A, LRRC38, LRRC47, LRRC51, LRRFIP1, LSM14A, LSM6, LSP1, LTBP2, LTV1, LXN, LY86, LYN, LYPLAL1, LYRM2, MACF1, MACROH2A1, MAD1L1, MAGEB2, MAGED1, MAGI1, MALSU1, MAMDC2, MAML2, MAML3, MAN1A1, MAN1A2, MAN2A1, MAP2K5, MAP3K1, MAP3K20, MAP3K5, MAP4, MAP4K3, MAP4K4, MAPK1, MAPK14, MAPK4, MAPKBP1, MAPRE1, MARCKS, MARK1, MARK2, MATCAP2, MBD2, MBD4, MBNL2, MCL1, MCTP2, MDH1, MDH2, MDN1, MECOM, MED13L, MED31, MED6, MEMO1, MERTK, MESD, MEST, METAP2, METTL15, METTL16, METTL21A, METTL3, MFN1, MFN2, MFSD1, MGAT4B, MICAL2, MICOS10, MICU1, MID1, MIDEAS, MIF, MINDY1, MKNK2, MLLT10, MLLT3, MMAA, MMADHC, MMP2, MORC2, MORF4L1, MOSMO, MPHOSPH9, MPZL1, MRC2, MRPL20, MRPL3, MRPL47, MRPS21, MS4A7, MSN, MSRA, MSRB3, MT1X, MT2A, MTCH1, MTCP1, MTDH, MTERF1, MTHFD2, MTHFD2L, MTHFS, MTHFSD, MTMR3, MTSS1, MTUS1, MXRA5, MYADM, MYH10, MYL6, MYLK, MYNN, MYO1B, MYO1G, MYO9A, MYOF, NAA50, NAALADL2, NACC1, NADK, NANS, NAP1L2, NARS1, NAV1, NAV2, NAV3, NBEA, NBL1, NBPF1, NBPF12, NBPF15, NBR1, NCF1, NCK1, NCKAP1, NCOA2, NCOA5, NCOR2, NDFIP2, NDUFA11, NDUFA12, NDUFA13, NDUFA6, NDUFAB1, NDUFAF6, NDUFB11, NDUFB2, NDUFC2, NDUFS5, NDUFS6, NDUFS8, NEDD9, NEXN, NF1, NFIA, NFIB, NFIX, NFKB1, NGDN, NHEJ1, NHP2, NHSL1, NIPAL1, NIPBL, NIPSNAP3B, NISCH, NKTR, NLGN1, NLN, NME9, NMI, NMT2, NNMT, NNT, NOL7, NOLC1, NOMO1, NOP56, NOS1, NOTCH2, NPAS3, NPC2, NPTN, NR2F2, NR3C2, NRAS, NRDC, NREP, NRG3, NRP1, NRP2, NRXN1, NSF, NSMAF, NSUN4, NSUN6, NT5C2, NT5C3A, NUAK1, NUCKS1, NUCLEOLIN, NUDT9, NUMBL, NUP153, NUP50, NXN, OAZ1, OCIAD1, OGT, OLFML3, OLR1, OPTN, ORAI2, OSBPL10, OSBPL6, OSBPL8, OSBPL9, OSGIN2, OSTC, OSTF1, OTUD1, OXTR, P2RY1, P4HA1, PABPC1, PABPC3, PACSIN2, PAICS, PAK3, PALLD, PALM2AKAP2, PAN3, PAPPA, PAPPA2, PAPSS1, PARD3, PARK7, PARP12, PARP6, PARVA, PAXBP1, PBX1, PCDHGC3, PCGF2, PCGF5, PCLAF, PCM1, PDCD4, PDCD6IP, PDE3A, PDE4B, PDE4C, PDE4D, PDE4DIP, PDE7B, PDE8A, PDGFC, PDHB, PDIA5, PDIA6, PDLIM5, PDPN, PDS5B, PEA15, PECR, PEG3, PERP, PEX3, PEX5L, PEX6, PFDN4, PFDN6, PGAM1, PGAP1, PGF, PGK1, PGLS, PHACTR1, PHACTR4, PHC3, PHLDB2, PHPT1, PIAS1, PIAS2, PIGT, PITPNB, PKHD1L1, PKIA, PLAUR, PLCB1, PLCB4, PLEKHA5, PLEKHB2, PLGLB1, PLGLB2, PLK2, PLOD2, PLPP1, PLPP5, PLXNA1, PM20D2, PMEPA1, PMP22, PMPCB, POGZ, POLR1B, POMP, PON2, POSTN, PPA1, PPDPF, PPFIA1, PPIA, PPIB, PPIC, PPME1, PPP1R7, PPP2CA, PPP2R5C, PPP3CA, PPP3R1, PPP4R2, PPP6C, PPT1, PRDX1, PRDX2, PRDX4, PRICKLE1, PRKAB2, PRKAR2A, PRKCB, PRKCE, PRKCH, PRKD1, PRLR, PROCR, PRPF31, PRPF40A, PRR11, PRSS23, PRUNE2, PSIP1, PSMA4, PSMA6, PSMB2, PSMB5, PSMB7, PSMC2, PSMD14, PSMD2, PSMD4, PSMD7, PSMD9, PSMG2, PTBP1, PTBP2, PTBP3, PTCHD1, PTDSS1, PTEN, PTGIS, PTK2, PTP4A2, PTPN12, PTPN7, PTPRG, PTPRM, PTS, PTTG1IP, PUS7, PXDC1, PXDN, QNG1, QSER1, RAB10, RAB11FIP1, RAB12, RAB14, RAB18, RAB1A, RAB22A, RAB27A, RAB2A, RAB31, RAB3C, RAB5IF, RABGAP1, RABGAP1L, RABGEF1, RABGGTB, RAC1, RAD50, RAD9A, RALA, RALGAPA1, RALGAPA2, RALGPS1, RAMP1, RANBP17, RANBP2, RAP1A, RAP2B, RAP2C, RAPGEF2, RAPH1, RARRES2, RASA1, RASEF, RB1CC1, RBFOX2, RBM39, RBMS3, RBPMS, RBX1, RCN1, RDH11, REEP1, RERE, RFC3, RFPL3, RFX2, RGPD4, RGS1, RHBDD1, RHEB, RHOBTB3, RHOT1, RIC8B, RIGI, RIMKLB, RIMS2, RIN2, RIOK3, RIPK2, RMDN1, RNF10, RNF13, RNF135, RNF168, RNF183, RNF34, RNGTT, RNH1, RO60, ROCK1, RORA, RORB, RPA4, RPL18A, RPL27, RPL35A, RPL5, RPL9, RPN2, RPS27L, RPS3A, RPS6KA5, RPUSD3, RREB1, RRP12, RSRP1, RSU1, RTL8C, RTN4, RTRAF, RUBCN, RUFY2, RUMY1, RUVBL2, S100A10, S100A6, SAMD3, SAMD9, SAMD9L, SAMHD1, SAP30L, SASH1, SAT1, SBF2, SBSPON, SCAF11, SCAF4, SCAPER, SCARB2, SCD5, SCFD1, SCN7A, SCYL2, SDC2, SDF4, SEC14L4, SEC16A, SEC22B, SEC23A, SEC23B, SEC24D, SEC31A, SEC61B, SEC61G, SEC62, SEH1L, SELENOP, SELENOW, SEMA3C, SEMA3D, SEMA4C, SENP3, SENP6, SEPHS2, SEPSECS, SERBP1, SERF2, SERP1, SETBP1, SETD5, SEZ6L, SF3B1, SFPQ, SFXN1, SGK1, SGPL1, SH3BGRL, SH3BP4, SH3D19, SH3GLB1, SHANK2, SHC1, SHISA5, SIDT1, SIGLEC15, SIGLEC6, SIPA1L1, SKIC3, SKIC8, SLA, SLC12A2, SLC16A1, SLC17A5, SLC20A1, SLC22A3, SLC24A3, SLC25A13, SLC25A36, SLC25A37, SLC25A5, SLC25A51, SLC25A53, SLC26A2, SLC2A10, SLC2A3, SLC2A9, SLC30A1, SLC30A5, SLC30A7, SLC30A8, SLC30A9, SLC31A1, SLC35B3, SLC35D2, SLC35D4, SLC35E1, SLC35F6, SLC36A1, SLC38A1, SLC38A2, SLC39A14, SLC40A1, SLC44A1, SLC44A5, SLC5A11, SLC60A2, SLC6A16, SLC6A6, SLC71A2, SLC7A1, SLC7A11, SLF2, SLFN5, SLITRK6, SMAD2, SMAD9, SMARCA4, SMC4, SMCHD1, SMG7, SMIM8, SMN1, SMYD2, SMYD3, SNAI2, SNAP23, SNCA, SNRNP200, SNRPA1, SOD1, SORCS2, SOS2, SOX5, SOX6, SP100, SP110, SP3, SP4, SPAG9, SPARC, SPATS2L, SPCS1, SPCS2, SPDYE1, SPECC1, SPG21, SPIDR, SPON1, SPP1, SPRY1, SPTLC3, SRD5A1, SRI, SRP14, SRP19, SRP54, SRP72, SRPK1, SRPRA, SRPRB, SRPX, SRRT, SRSF2, SRSF5, SRSF6, SRSF7, SSBP2, SSR3, ST6GAL1, ST7L, STARD7, STAT1, STAT2, STAT3, STAT6, STAU1, STAU2, STIM2, STK24, STK3, STK35, STK38L, STK4, STMN4, STN1, STOX2, STRAP, STRBP, STRN4, STS, STT3B, STUB1, STX12, STX7, SUB1, SUCLG1, SUGT1, SULF1, SULT1A1, SUMO3, SUPT16H, SURF4, SUZ12, SYMPK, SYNJ2, SYTL2, TAF1D, TAF5L, TALDO1, TAS2R20, TASL, TASOR2, TAX1BP3, TBC1D22A, TBC1D23, TBC1D9B, TBK1, TBL1XR1, TBL2, TBX3, TCF12, TCF3, TCF4, TCF7L2, TCOF1, TCTN3, TEFM, TENM2, TENT2, TERF1, TES, TESMIN, TF, TFE3, TGFB1I1, TGFBR1, TGFBR2, THADA, THBS1, THBS2, THOC2, THUMPD3, TIA1, TIMM17A, TIMM23, TIMM8B, TLE1, TLR5, TM2D1, TM4SF1, TM9SF1, TM9SF3, TMBIM1, TMBIM4, TMBIM6, TMC5, TMC6, TMED10, TMED2, TMED3, TMED9, TMEM131L, TMEM140, TMEM144, TMEM14B, TMEM165, TMEM200A, TMEM255A, TMEM258, TMEM260, TMEM266, TMEM38B, TMEM39A, TMEM41B, TMEM45A, TMEM59, TMEM97, TMEM9B, TMF1, TMSB10, TMTC1, TNFAIP6, TNFAIP8, TNFRSF10B, TNKS, TNPO1, TNS3, TOR1AIP2, TP53INP1, TPBG, TPCN1, TPD52, TPI1, TPM1, TPM2, TPM3, TPM4, TPP1, TRAM1, TRHDE, TRIB1, TRIM33, TRIM4, TRIM52, TRIM59, TRIM62, TRIM73, TRIM8, TRIP12, TRPC3, TRPM1, TRPM7, TRRAP, TSG101, TSHZ2, TSLIG3A, TSPAN13, TSPAN3, TSR1, TTBK2, TTC27, TTC3, TTL, TTLL5, TUBA1A, TUBA1B, TUBA4A, TUBB, TUBB2A, TUBE1, TUG1, TULP4, TUT4, TUT7, TXN, TXNDC15, TXNDC5, TXNL4A, TYMS, TYW1, U2AF1, U2SURP, UACA, UAP1, UBC, UBE2A, UBE2D2, UBE2D3, UBE2D4, UBE2E1, UBE2E2, UBE2E3, UBE2F, UBE2G2, UBE2L6, UBE3C, UBQLN1, UBR3, UBR5, UBXN2A, UBXN4, UBXN6, UBXN7, UFM1, UGP2, UIMC1, UQCR10, UQCRQ, USP14, USP15, USP25, USP27X, USP31, USP32, USP34, USP40, USP47, USP6, USP7, UTP15, VAMP3, VAPA, VCAM1, VCAN, VCF2, VCL, VEZT, VGLL4, VIL1, VMP1, VOPP1, VPS13A, VPS13D, VPS26A, VPS35, VPS37C, VPS53, VTI1B, WASHC4, WBP1L, WDFY2, WDFY3, WDR17, WDR26, WDR27, WDR45, WDR82, WIPI2, WSB1, WSB2, WTAP, WWOX, XAF1, XPO1, XRCC2, YAF2, YARS1, YBX1, YME1L1, YTHDF1, YWHAB, YWHAG, YWHAZ, YY1, YY1AP1, ZBTB20, ZC3H13, ZC3H6, ZC3H7B, ZC3HAV1, ZCCHC2, ZCCHC7, ZDHHC6, ZFAND3, ZFP14, ZFP36L1, ZFP90, ZFYVE16, ZIC1, ZMPSTE24, ZMYM2, ZNF101, ZNF107, ZNF146, ZNF160, ZNF182, ZNF214, ZNF251, ZNF254, ZNF274, ZNF277, ZNF280B, ZNF281, ZNF302, ZNF33A, ZNF346, ZNF347, ZNF37A, ZNF385B, ZNF396, ZNF397, ZNF407, ZNF410, ZNF420, ZNF430, ZNF486, ZNF493, ZNF502, ZNF562, ZNF585A, ZNF589, ZNF596, ZNF611, ZNF638, ZNF644, ZNF669, ZNF678, ZNF69, ZNF701, ZNF708, ZNF714, ZNF85, ZNF93, ZSCAN29
